Paper: PMC12509253
Gene lists read by software from the paper's tables and supplementary files (Rummagene). Names were converted to human gene symbols, whatever the organism studied; row order is not kept.

Column: JOR-43-2055-s001.docx-7-Target_genes_of_miRNA_upregulated_in_S_aureus-infected_patients
Genes (22): SYNCRIP, PIM1, C2CD2, ACTBL2, CD40, ARL3, RBPJ, BRAF, SNX24, DLX5, CDC42, PI4KB, MRPS18B, CTRC, RNFT2, MDK, CLCN6, HNRNPM, PNN, TAL1, SHLD1, ORMDL2
